Paper: PMC11845729
Gene lists read by software from the paper's tables and supplementary files (Rummagene). Names were converted to human gene symbols, whatever the organism studied; row order is not kept.

Column: 41598_2025_90471_MOESM2_ESM.xlsx-Sheet1-Unnamed_7
Genes (366): KIF5C, NDRG4, EPHB3, TLE1, IRF6, KIAA1755, GLIPR1, GLI3, EDIL3, AHR, ZFC3H1, AGRN, SFRP5, GALNT6, CHD6, COL4A6, TSTD1, SOD3, GLI1, LRIF1, ARRB1, FRYL, PIGR, ID4, GPRASP1, ANO3, ZNF184, CSMD3, ARSL, GDF11, CADPS2, FGD6, RIMKLB, ZBTB37, TSPAN5, LYPD6, ZNF37A, DOCK5, MMP28, ITPR1, CDKL2, HFM1, ENPP3, SLC22A3, ST6GAL1, ZSWIM5, FAT4, WNT9B, SPEF2, NTRK3, BAIAP2L1, HHIP, ZNF396, S100A4, EPB41L5, IFT88, ABCG1, SLIT2, RIMS1, PTPRE, MCF2L, EDN1, FZD6, SPP1, PTCH1, SYNE2, NKX3-1, LMOD1, ST6GALNAC5, BMERB1, SOX5, ZNF516, TBC1D9, CNTN1, STOX2, GABRB1, ANGPT4, CDH6, PCLO, FOXS1, HOXC4, SCIN, KCNE4, CLMN, SNCAIP, ODAD1, FLNA, FLVCR2, TAGAP, SFRP1, SYT1, SGPP2, GUCY1A1, ITGB8, ECRG4, HOXB8, CDH11, NPHP1, ZNF81, FHAD1, CACNA1D, CXADR, HMGA2, NTRK2, TCF21, ELF3, CDK18, ANGPT1, PYGB, PRDM6, CD24, GABBR1, PAK3, GPC6, COL25A1, SGIP1, MCTP2, CPED1, RGS22, SLC44A4, ADCY5, CLDN2, TOPAZ1, HEXB, WDR86, SCN1A, ENO2, FRMD1, RNF182, ZNF483, DSG2, GATA3, RNASE4, ILDR2, CTTNBP2, DNAH9, LRATD2, ENC1, TTC39A, CLDN4, CACNA1G, NR2F1, ZNF354C, SDR42E1, NOS3, CYP1B1, GRB7, TRPM2, REM1, RGS10, RTL5, CRYM, CLDN11, GALR1, CDH1, PLIN3, TENM2, ABAT, ENTPD1, VAV3, ALMS1, ACTG2, SLC34A2, PLPPR3, MAP7, CAMK1G, PLCB1, PPP1R1B, QPRT, RAPGEF5, TFAP2B, PTPN14, PTPRF, LRRCC1, ZNF618, CEP70, RASSF9, PAPOLG, CCDC138, B3GNT2, WNT2B, DEFB115, BRINP3, NOTUM, OSR2, LRRC1, MARVELD2, SPINT2, SULT1E1, PIANP, SLC5A3, IRX3, MDK, NFKBIZ, EFNB2, UNC13B, GATA2, PLA2G4A, RASGRP1, GPRASP2, KCNJ5, EFNB3, AR, PAPLN, EDN3, TOX3, HOXD9, UPK3A, YPEL1, LEF1, SCUBE3, STRA6, ITGA2, FGFR3, ZMYM3, NTM, EPCAM, ADGRL3, DSC2, ATP2B1, MYH9, ALX1, TMEM51, MAML3, MYEF2, STC1, PARP12, NPTX1, NR2F2, LIMD2, SCG5, MARK1, MAL, FGFR2, EMX2, PRRT2, KDM6A, ST6GALNAC3, TCF7, KIF26B, CEMIP, TGIF1, FLNB, PAWR, PTBP2, YPEL4, POLR3G, CHD5, PLCG1, RERGL, HOXA3, EPHA7, HOXA5, MYLK, HECTD4, LYPD1, PRSS35, ST14, DAAM2, RNASEL, ZNF711, FLRT2, TLCD5, BMF, PDE5A, RSPO3, MGST1, CCDC14, DNAH10, TSPAN1, IGF1R, ARMH4, NKD1, ROBO1, PATZ1, RNASE1, NDP, EMB, HGF, IFT122, PAPPA2, SDCBP2, EDNRA, CADM1, LMO3, MAP6D1, PLCH1, PLCG2, FAM171A2, ITGA8, GPM6B, DIRAS2, DENND2D, PRICKLE1, PTPRU, ZNF514, F3, MYH11, THSD7A, KLHDC9, CCKAR, PRRG4, PTGS2, HS3ST1, TRPM3, CD200, INHBA, AMIGO2, C1QTNF7, NINL, EML4, IRAG1, NNAT, CCDC30, COL4A5, KLHL3, PTH1R, RAB11FIP1, ACTA2, CYP7B1, FBLN1, SELP, KCNQ1, NDNF, PLS1, PRRT1B, RYR2, SBSPON, HEPH, SRC, CC2D2A, SAT1, SP5, SCD5, MAP3K21, WIF1, DYNC2I2, HOXB6, FCHSD2, SYT2, FBXO32, PDLIM2, SH3BGRL2, NFAT5, NOL4L, AFDN, WFDC2, TC2N, PCDH9, HOXB5, KCNK1, ARHGAP28, PLK2, SGSM1, ALDH1A2, PRR36, SIRT1, SALL2, GRIP1, CEP126, DACH1, IGSF9, LRATD1, OSBPL3, CRABP1, SORBS2

Column: 41598_2025_90471_MOESM3_ESM.xlsx-Sheet1-Unnamed_7
Genes (739): GAMT, OLA1, ABLIM2, NMRK2, DDO, CA3, PLGRKT, MYF6, ADPRHL1, SLC16A1, RANGRF, MKKS, EMC9, ACOT13, ZNF385D, PRKAA2, CKMT2, MPZ, ATF3, PLA2G7, MYPN, MAPT, NEXN, COQ8A, YBX3, MYH8, CTXN3, CMYA5, P2RX5, NNT, MT-ATP8, SIX1, BTNL9, DPT, CNKSR1, HACD1, PGP, ATP5ME, RAB3A, SPSB1, NOP16, PPP1R3G, BARX2, PRKACA, EPN2, MYL3, MYLK3, TACO1, HOMER1, RNPEPL1, AMOT, MYL1, ATP5MC1, ACTN3, PITX2, TRDN, HSDL2, NDUFA8, COX7A1, PRKCQ, IQCK, CA4, SLC9A2, PPP1R14C, CASTOR2, MYOT, PKIA, ITIH4, MT-ND2, FRZB, BCKDK, BOLA3, ECM1, LARP1B, KGD4, UGP2, MYBPC2, DMPK, NDUFS2, NEB, MT-ATP6, MYH3, MPI, ADAMTS20, NDUFB7, TNNT1, SMIM26, NR4A1, HCCS, ATP2A1, XIRP2, KCTD4, ACTN2, ISL1, GRIP2, IFRD1, MTG1, TP53INP2, PTGES3L, EEF1A2, QRSL1, SAMM50, UBE2D1, PHKA1, TFB2M, MCRIP2, LMCD1, SDHD, ESRRB, CACNG6, KLHL40, GCLM, PAQR4, COQ6, MATN4, NDUFA13, SLCO5A1, GMPR, SCN1B, MT-CO1, STRIP2, SOD2, POPDC2, HSPB8, NCEH1, NDUFB2, TUBA4A, SHISA2, MYORG, P2RY1, PGAM2, PFKM, HIBADH, ATP5F1D, CPT1B, HIGD1A, NDUFS8, RRAGD, PPP1R3A, ST6GALNAC4, VDAC2, ITGB6, RAB5IF, CAMK2A, MFN2, CKM, MT-CYB, TNNC2, SYNPO2L, LDB3, PTP4A3, FSD1L, ASB10, MMADHC, PRKAB2, COQ9, DPP9, MT-ND4L, FMC1, KLHL31, NDUFB6, MRPL51, TIMM44, FAAH, EYA1, MSRB1, AIFM1, PDK4, ATP5IF1, ACTA1, CHRNA1, ACSL1, MDH1, PPARGC1A, TCF15, MAP3K20, BTBD6, CCNG1, BHLHE40, BAG2, PGK1, NEURL2, NEURL1, SOX8, GYS1, CAMK2B, COX6A2, HMGN4, TIMM8A, CPT2, ETFDH, SEMA6C, MEF2D, SMYD1, ALAS1, SCN4A, TNNI1, ETFB, ASB16, PLCD4, TCEA3, CARD19, HADHB, PPP1R1A, MIEN1, MT-ND4, VEGFA, ADAMTSL4, BZW2, DES, HIGD2A, SYNC, MTUS2, ZNF592, HOPX, SDHC, FXR1, SIX4, GLRX, FAM78A, SYNGR2, GPI, LRRC20, DYSF, PLPP7, RTN4IP1, PRG4, ANO5, CRHR2, PLIN5, MYOM3, WNK2, ARHGAP36, STAC3, HRH1, NDUFA11, NDUFB5, RTN4, CCDC60, MYH13, DLK1, ANK1, LRRC14B, MACROD1, TMEM143, CACNA1S, MYOG, PPP1R27, SLC16A3, RPS6KA3, ACADL, CYCS, ATG4A, FAM162A, PTGR2, ATP1A2, UBTD1, RBM24, YBX2, ATP5MC3, GET4, GDE1, UNC45B, SLC29A1, ESRRA, SLC37A4, KLHL33, TXLNB, MT-ND3, VDAC3, LPL, IDH3A, NDUFA2, MSC, SLC25A12, MFAP5, UQCRQ, SMPX, ZNF106, CYC1, RBM38, CMBL, KYAT3, CRAT, UQCRC2, ATP1B1, FBP2, MEDAG, MT-CO3, AQP1, CACNG1, DUSP29, NDUFB10, DHRS7C, STRADB, CS, ASB12, DCAF6, ASB11, MYOZ1, SGCD, AGBL1, USP13, USP28, IPO13, MT-ND1, GOT1, KCNC4, CUL4A, HSPB1, TM6SF1, E2F6, SMTNL2, DTNA, PDLIM7, LSMEM1, GFM1, PDHB, AQP4, SMDT1, PPP1R3B, MAPKAPK2, GPA33, CAP2, DAPK2, FGF6, PCOLCE2, ITGB1BP2, RNF34, ETFA, SDHB, KY, BTBD1, VMO1, IDH3G, CAV3, LSMEM2, ASB8, ACADM, RAMP1, PGM1, PHKG1, NDUFB9, NDUFV1, GADL1, KIF1B, UQCR10, MID1IP1, FKBP3, PDE4D, GAP43, CMC2, FYCO1, ENHO, ALDOA, SLC6A8, FAM184B, COXFA4, ATP2A2, CARNS1, TMEM38A, NDUFA9, CSRP3, ATP5PD, DYRK1B, CRYAB, PLEKHM2, GPD1, ACADVL, TTC9, TPI1, ACSS2, IMMT, MYADML2, SYN1, PEBP4, TIGAR, KCNC1, IDH3B, SERHL2, CILP, VPS37A, SLC38A4, HRC, NDUFAB1, PERM1, GOT2, RAD23A, NOCT, SLC25A11, CACNB1, CASQ1, RHOQ, SLC35A4, PPP1R3C, FBXO40, PYGM, PRDX3, SLC2A4, PHKB, CISD1, CHAC1, FBP1, KLHL30, NDUFB8, LIAS, ECI2, BEST3, IDH2, VDAC1, COQ7, SLC25A25, SGCA, TWF2, MYOM2, AURKAIP1, VAPA, ENO3, NDUFB1, ATP5F1A, COX7B, CCDC69, MYBPH, ATP5F1B, CDH15, SLC25A3, FHL1, CASQ2, NIPSNAP2, RCSD1, TMEM52, PPIF, CEP85, UBAC1, SEC14L5, CAPN3, ATPAF2, MYLK4, CDK16, NDUFB3, ASB5, CHGB, BIN1, CDC34, KRT80, HSPB3, NDUFA3, GATD3, SLC16A6, MYOM1, AKR1C1, TFRC, JSRP1, EYA4, TCAP, VGLL2, DBI, CAVIN4, EIF1, HBEGF, AVPI1, CD83, ZIC1, C1QTNF3, DUSP26, LDHA, PREB, PACSIN3, HJV, PPTC7, BCL6, KBTBD12, NQO1, TRIM7, COX5A, LDHD, MT-CO2, SSPN, MYH2, COX5B, TPM2, CHCHD3, FUNDC2, EGF, JPH1, DNAJA4, TEAD4, RNF157, CAND2, ZNF385B, LMO7, SLC25A34, NDUFS7, POLDIP2, SYPL2, PDHA1, TIMM8B, NDUFC2, ACTC1, PDGFB, COX6B1, CA14, COX7C, NDUFB4, UBE2D2, DNAJA3, HAGH, TEX2, SFXN4, ENTREP1, SUCLG1, DNASE1L1, UQCRC1, MYMK, FITM2, NRAP, ETFRF1, MAPK12, SRL, IP6K3, PKM, FZD9, CFL2, DPF3, POPDC1, MLIP, ACO2, CRY2, MYBPC1, NDUFS1, CLCN4, NEFL, MYL6, GYPC, ESRRG, RIPPLY1, ORAI1, NDUFA6, PDLIM5, MSTN, TRIM45, DDIT4L, PSEN2, HOMER2, TNNC1, MMP15, GYG1, SDR39U1, TRIM63, AGL, PLIN2, TPRKB, SOX6, DLD, MYOD1, ERCC5, UQCC1, PPM1J, SPATA24, TAGLN3, MYL2, NDUFAF4, ART3, GLRX5, FASTK, SGCG, KLHDC3, TUFM, ASPN, CPEB3, POPDC3, APOO, CCDC9B, TNNI2, PTGES2, FXYD7, KCNJ2, ACYP2, LRRC2, SRPK3, MICOS13, STYXL2, ZBTB16, ACY1, PFDN6, ATP5PO, SLC25A4, SLC8A3, ALPK2, LRRFIP1, DLST, BPGM, YBX1, ARIH2, MEF2C, NDUFS3, NDUFAF3, MLYCD, SMPDL3B, ANKRD2, ABRA, PRR33, NTF4, MYLK2, CLIC5, ATP1B4, COX17, IGF2, FBXO31, TRIM54, MPC2, DLAT, ADSL, ATP5MF, RTN2, ENDOG, CREM, NDUFV2, PLAAT1, ABLIM3, LMOD2, MLLT11, CDK5RAP1, MDH2, AK1, NDUFS4, SH3BGR, SCN4B, MYL11, ECH1, RPL3L, PHYH, PAK1, ADSS1, MIX23, PPP2R3A, LGALSL, OSGIN1, MRPL33, PDE7A, COX20, MMACHC, BDH1, LRRC39, DNAJB5, BNIP3, ATP5PF, RNF123, MT-ND5, MED8, TMEM182, SCRN3, TRIM55, ATG4D, GHITM, MICOS10, SDHA, TNNT3, PTDSS1, FLNC, FSD2, PRXL2B, ARPP21, HK2, MYOZ3, NAA10, KCNQ5, ATP5PB, SLC38A3, RPS6KA2, ANKRD9, MYO18B, LBX1, SMIM11, HHATL, AQP7, TRIM72, MRPS35, AMPD1, MIEF2, ACADS, CCDC107, PDLIM3, GAPDH, BMP5, PNPO, COQ10A, MRPL15, SAR1B, COX4I1, USP2, SPTB, RCAN1, CYB5R1, PLIN4, FABP3, NDUFA5, EHD1, DPP3, SMIM8, DBNDD2, CLUH, C1QBP, EEPD1, NDUFB11, NDUFA12, ASB15, CHCHD10, UQCR11, MKNK2, FGFRL1, EBF3, NEU3, ATP5MK, NDUFAF8, HSPB6, TPM1, FHL3, CACNA2D1, DUSP10, RXRG, HSPA9, HADHA, SCNM1, MTCH2, PRR32, ATP5F1C, OXNAD1, DUSP3, EIF4EBP1, FXR2, ANKRD1, TSHR, SUCLA2, PFKFB1, DHRS7B, ANKRD34A, SURF2, TMOD4

Column: 41598_2025_90471_MOESM11_ESM.xlsx-Sheet1-TableS8_Details_of_primers_used_for_the_RT-qPCR
Genes (6): MYH2, TNNT3, ACTA1, MYL1, MYL11, RPL19
